Gene lists read by software from the paper's tables and supplementary files (Rummagene). Names were converted to human gene symbols, whatever the organism studied; row order is not kept.

Genes (1014): AAAS, ABCD2, ABHD5, ACADS, ACBD6, ACSL3, ACTBL2, ACTL6B, ACTR1A, ACTR5, ADAM28, ADAM7, ADAMDEC1, ADAMTS7, ADGRV1, ADIG, ADSL, ADSS2, AK1, AKAP10, AKAP6, AKR1B1, AKT3, ALAS1, ALDH16A1, ALDH2, ALDOA, AMH, AMHR2, AMIGO3, AMT, ANAPC7, ANKRD13A, ANKRD42, ANKRD44, ANKS1A, ANO10, ANO9, AP2B1, ARFIP1, ARHGAP27, ARHGAP40, ARHGAP44, ARIH2, ARL17A, ARL17B, ARL3, ARL6IP6, ARMC2, ARMC6, ARMH1, ARMH3, ARPC3, ARRDC3, ARTN, AS3MT, ASB15, ASPHD1, ATF4, ATF7, ATF7IP, ATG14, ATP13A1, ATP2A1, ATP2A2, ATP5MC2, ATP5MJ, ATP5MK, ATP6V0A2, ATP6V0B, ATRIP, ATXN2L, AUTS2, B3GALT4, BAG5, BAK1, BANK1, BAP1, BBS1, BCAS2, BCAT2, BCL11A, BCL7C, BDH1, BDH2, BET1L, BOLA2, BOLA2B, BOLL, BORCS7, BORCS8, BORCS8-MEF2B, BRAF, BRINP1, BSN, BTRC, C10orf95, C11orf86, C12orf76, C17orf58, C17orf75, C18orf54, C19orf73, C1orf210, C2orf69, C3orf62, CA12, CABP1, CACNA1I, CACNB4, CALCOCO1, CALHM1, CALHM2, CALHM3, CAMKV, CAMP, CAPNS1, CATSPERE, CBR1, CBR3, CBX5, CCDC150, CCDC24, CCDC30, CCDC39, CCDC43, CCDC51, CCDC71, CCDC88A, CCDC90B, CCDC92, CCL3L3, CCNE1, CCNH, CCNJL, CD164, CD2BP2, CDC20, CDC23, CDC25A, CDC25C, CDIPT, CDK10, CDK5R1, CDK9, CDS1, CEBPZOS, CELSR3, CEP170, CEP57L1, CETN3, CFAP119, CFAP141, CFAP36, CFAP57, CHAF1B, CHDH, CHID1, CHRNA3, CHRNA5, CHRNB2, CHRNB4, CHST1, CHTOP, CILP2, CIMIP6, CIMIP7, CISD2, CKB, CLCF1, CLDN23, CLINT1, CLIP3, CNIH2, CNIH3, CNIH4, CNNM2, CNOT1, CNPY4, COA8, COMP, COPRS, COPS2, COQ10B, CORO1A, CORO6, CPD, CRABP1, CRACR2B, CREB3L1, CREB3L4, CRHR1, CRLF3, CRTC2, CSAD, CSDE1, CSNK1G2, CSNK2A2, CTDP1, CTF1, CTNNA1, CTPS1, CTSF, CUEDC2, CUL3, CUTA, CXXC5, CYP17A1, CYP3A43, CYSTM1, DAAM1, DACT1, DAG1, DALRD3, DAND5, DAXX, DBF4B, DBNDD1, DCP1A, DEAF1, DEF8, DENND4B, DGKZ, DHRS11, DHX35, DLG1, DLG2, DLGAP5, DNAAF19, DNAH1, DNAH10, DNAJC11, DNAJC18, DNMT3A, DOC2A, DOCK1, DOP1B, DPCD, DPM2, DPP10, DPP4, DRC4, DRC8, DRD4, DTWD1, DUSP7, EBNA1BP2, EDN2, EEF2, EEIG1, EFCAB13, EFCAB5, EFTUD2, EGR1, EID1, EIF2AK2, EIF5, ELAC2, ELOVL1, ELOVL3, EMCN, EML6, ENG, ENO1, EPO, EPPK1, EPS8L2, ERBB4, ERI1, ERMAP, ERP29, ESPL1, EVI2A, EVI2B, EXOC4, EXOSC4, EXOSC7, FAM120A, FAM120AOS, FAM171A1, FAM187A, FAM216A, FAM222A, FAM227B, FAM53C, FANCA, FANCL, FBRS, FBXL15, FBXL19, FBXO11, FBXO24, FBXO34, FBXW4, FCGRT, FEZ2, FGA, FGF8, FHDC1, FHIT, FIMP1, FIS1, FLAD1, FMNL1, FMNL2, FOXG1, FOXJ3, FOXN2, FOXO3, FOXO6, FPGS, FTCDNL1, FXR1, FXYD3, FZD2, G2E3, GABPB1, GALK2, GAPT, GARNL3, GATAD2A, GATAD2B, GBF1, GCH1, GDF1, GDPD3, GFRA3, GGNBP2, GIGYF1, GIT1, GIT2, GLI4, GLT8D1, GLTP, GLYCTK, GMIP, GMPPB, GNAI2, GNAT1, GNB2, GNG7, GNL3, GOSR1, GOT2, GPAA1, GPATCH11, GPC2, GPM6A, GPN3, GPR135, GPR62, GPR84, GPX1, GRM4, GSTO1, GSTO2, GTF2A1L, GTF3C3, GTF3C6, H2AJ, H4C16, H6PD, HAPLN4, HAX1, HCST, HEATR5B, HELQ, HEXIM2, HIF1AN, HIGD1B, HIPK1, HIRIP3, HMGA2, HNRNPA0, HNRNPA1, HOXC4, HPS6, HRAS, HRC, HSD17B14, HSD17B8, HSDL2, HSPA14, HSPB6, HSPD1, HSPE1, HSPE1-MOB4, HVCN1, HYAL2, HYAL3, HYI, IER2, IFIT1, IFIT5, IFT81, IGFBP6, IGIP, IGSF9B, IHO1, IL12B, ILF2, IMPDH2, INA, INO80E, INTS3, IP6K2, IPO13, IQUB, IREB2, IRF3, ITGA8, ITGB7, ITIH1, ITIH3, ITIH4, JKAMP, JSRP1, JTB, KANSL1, KAT8, KCNAB1, KCNMA1, KCNN1, KCTD13, KDM2A, KDM3B, KDM4A, KIAA1143, KIAA1614, KIAA1958, KIF15, KIF20B, KIF21A, KIF22, KIFC1, KIRREL2, KLF17, KLHDC8B, KLHL21, KMT2B, KMT5A, KRT86, L3HYPDH, LACTB, LAMB2, LDB1, LEKR1, LEMD2, LGALS3, LGALS9B, LIN7B, LIPA, LMNTD2, LMOD2, LMOD3, LPAR2, LRCH1, LRCH4, LRFN4, LRRC37A, LRRC37A2, LRRC37A3, LRRC56, LRRTM2, LRSAM1, LSM11, LSM7, LTAP1, LY6H, LZTS2, MACF1, MAD1L1, MAFK, MANBA, MAP2K3, MAP3K12, MAPK10, MAPK1IP1L, MAPK3, MAPT, MARS2, MAST1, MAU2, MAZ, MBLAC1, MBLAC2, MDK, MED8, MEF2B, MEPCE, MEX3D, MFHAS1, MGAT3, MIA3, MICAL1, MIEF1, MITF, MND1, MOB4, MOGAT3, MON1A, MOSPD3, MPHOSPH9, MPL, MR1, MRM1, MRM2, MRPL44, MRPS18C, MSH2, MSH6, MSL2, MSRA, MST1R, MTIF2, MTMR9, MTRFR, MUC17, MVP, MXRA7, MYG1, MYL11, MYL4, MYO19, MYO1D, NAA25, NAPRT, NATD1, NCAN, NCK1, NCKIPSD, NCOR2, NDRG4, NDUFA13, NDUFAF3, NDUFAF7, NDUFB2, NDUFB8, NEK4, NEURL1, NFATC2IP, NFIX, NFKB1, NFKBID, NIBAN2, NICN1, NISCH, NME6, NMT1, NMT2, NNAT, NOL9, NOSIP, NPFF, NPR1, NR2C2AP, NR2E1, NR2F2, NR4A1, NRAS, NRBP2, NRG2, NRXN3, NSF, NSRP1, NT5C2, NT5DC2, NUDT1, NUDT3, NUP210L, NUPR1, OAZ1, OGFOD2, ORAI2, OSTM1, OVOL3, P4HTM, PACRG, PAIP2, PAM, PANK1, PARP3, PBRM1, PBX1, PBX4, PC, PCBP2, PCCB, PCDH9, PCGF6, PCOLCE, PDCD11, PDSS2, PDZD7, PEAK3, PEX12, PFDN1, PFDN5, PGAP1, PHF1, PHF13, PHF2, PHF7, PHKG2, PIDD1, PIGP, PIGW, PIH1D1, PINX1, PIP5KL1, PITX3, PKP3, PLBD1, PLCL1, PLEKHG5, PLEKHJ1, PLEKHM1, PLK2, PLOD3, PLPP6, PLRG1, PLXNB1, PNKP, PNPLA2, POC1A, POLL, POLR2I, POLR3G, POP7, PPCS, PPFIA3, PPIL6, PPM1M, PPP1CC, PPP1R13B, PPP1R16B, PPP1R21, PPP1R3B, PPP4C, PPRC1, PPTC7, PRAG1, PRKAR2A, PRKCD, PRKD1, PRKD3, PRKN, PROB1, PROSER3, PRPF40A, PRR12, PRR13, PRR14, PRR23D2, PRRG2, PRSS55, PSMA4, PSMD11, PSMD14, PTBP3, PTDSS2, PTGR1, PTPN23, PTPRF, PTRH1, PUF60, PUM3, PURA, PVRIG, PYGO2, QKI, QPCT, QPRT, QRICH1, RAB13, RAB3C, RAB8B, RAD9B, RALGAPB, RARG, RASA1, RASSF1, RASSF7, RBFOX1, RBM4B, RBM5, RCAN1, RCE1, RCN3, RDM1, REDIC1, REEP2, RERE, REV3L, RFLNA, RFT1, RFTN2, RFX3, RFXANK, RGL2, RGS6, RHBDL3, RHOA, RHOD, RHOT1, RIC8A, RIF1, RIMKLA, RIMS3, RING1, RMDN2, RNF145, RNF175, RNF40, RNH1, RP1L1, RPEL1, RPF2, RPL12, RPLP2, RPS18, RPS27, RPS27L, RRAGC, RRAS, RTBDN, RTN1, RTN4, RUBCN, RXRB, S100A13, S100A16, S100A2, SACK1H, SAMD4A, SATB2, SCAF1, SCFD1, SCRIB, SDCCAG8, SDE2, SDHAF1, SEC31B, SECISBP2L, SEMA3A, SEMA3G, SEMA6D, SENP5, SEPHS2, SESN1, SETD4, SETD6, SEZ6L2, SF3A2, SF3B1, SFMBT1, SFR1, SFRP2, SFXN2, SFXN3, SGSM3, SH2D3C, SIGIRR, SIKE1, SLC16A1, SLC16A10, SLC25A17, SLC25A20, SLC26A6, SLC27A3, SLC2A1, SLC2A8, SLC32A1, SLC35A4, SLC35G2, SLC38A7, SLC39A1, SLC39A3, SLC39A7, SLC39A8, SLC45A1, SLC4A10, SLC60A2, SLC61A1, SLC67A2, SLC68A1, SLC71A2, SLC9B1, SLC9B2, SLCO4C1, SLCO6A1, SLFN14, SLX1A, SLX1B, SMPD2, SMUG1, SNAPIN, SNRNP70, SNX3, SOAT2, SOCS4, SOX2, SOX7, SP1, SP7, SP8, SPATA24, SPATA32, SPATA33, SPATA6L, SPATS2L, SPCS1, SPECC1, SPN, SPNS1, SPPL2C, SPRYD3, SPTBN1, SRCAP, ST3GAL3, STAB1, STAG1, STAG3, STAM2, STARD6, STH, STIMATE, STIMATE-MUSTN1, STN1, STON1, STON1-GTF2A1L, STRN, STX10, STX6, STXBP1, SUFU, SUGP1, SUGP2, SULT1A3, SUSD1, SVBP, SVOP, SYCP1, SYNE4, SYNGAP1, SYT12, SZT2, TAB1, TAF11, TAF6, TAOK2, TAPBP, TARBP2, TAS1R1, TAS2R5, TBC1D10B, TBC1D5, TBCB, TBPL2, TBR1, TBX6, TCAIM, TCF4, TCHP, TCTA, TCTN1, TCTN2, TDRD9, TFR2, TGM4, THAP3, THAP8, TIE1, TIGD4, TKT, TLCD3B, TLE6, TLR2, TLR4, TLX1, TM6SF2, TMA7, TMED3, TMEM115, TMEM116, TMEM125, TMEM147, TMEM154, TMEM161B, TMEM178B, TMEM182, TMEM184A, TMEM201, TMEM219, TMEM42, TMEM53, TMEM80, TMIGD1, TMPRSS9, TNFRSF25, TNFRSF9, TNKS, TNS2, TOMM20L, TOP6BL, TOPAZ1, TP53BP2, TPM3, TPT1, TRAF3IP2, TRAIP, TREX1, TRHDE, TRIM33, TRIM8, TRPM4, TRPS1, TRPV4, TSHB, TSPAN2, TSPYL6, TSSK6, TTC16, TUSC2, TXNL1, TYROBP, TYW5, UBA52, UBAP2L, UBC, UBE2D2, UBE2D3, UBLCP1, UCN2, UFSP1, UQCC2, UQCC5, UQCR11, UQCRC1, USP19, USP22, USP4, VAMP3, VGF, VIT, VPS29, VPS52, VRK2, VSTM2L, WASL, WBP1L, WDFY1, WDFY3, WDHD1, WDR26, WDR46, WDR6, WDR62, WDR7, WNT3, WNT9B, XKR6, XPO6, XPR1, XRCC3, YJEFN3, YJU2B, YPEL3, ZBTB18, ZBTB22, ZBTB48, ZBTB9, ZCWPW1, ZDHHC3, ZFYVE21, ZG16, ZKSCAN7, ZMYND12, ZNF101, ZNF14, ZNF146, ZNF197, ZNF207, ZNF3, ZNF35, ZNF445, ZNF48, ZNF501, ZNF502, ZNF506, ZNF536, ZNF555, ZNF556, ZNF589, ZNF608, ZNF627, ZNF629, ZNF646, ZNF660, ZNF664, ZNF668, ZNF688, ZNF691, ZNF705B, ZNF705G, ZNF707, ZNF740, ZNF764, ZNF77, ZNF771, ZNF785, ZNF852, ZNHIT1, ZNHIT3
Column: 41398_2026_3897_MOESM2_ESM.xlsx-Table_S11-Unnamed_1

Paper: PMC13021997
